Paper: PMC6328439
Source: Rummagene, which extracts columns of genes from supplementary tables. Genes are given as human symbols even where the study used another organism, and not in the table's order.

Column: fncel-12-00498.nxml--Gene
Caption: qRT-PCR, which was calculated by the 2−ΔΔCt method as previously described (Wang et al., 20**1**)  Sequence of primers for quantitative real-time polymerase chain reaction (qRT-PCR)HDAC1BDNFNSEMAP2NGFDCXGAPDH
Genes (7): BDNF, DCX, ENO2, GAPDH, HDAC1, MAP2, NGF
